Paper: PMC6927937
Gene lists read by software from the paper's tables and supplementary files (Rummagene). Names were converted to human gene symbols, whatever the organism studied; row order is not kept.

Column: Table_2.xlsx-4_RNA_RRBS_mDNAcap_default-Gene
Caption: of all the over-represented KEGG pathways in the three gene-sets can be found in **Supplementary Table S2(1–3)**  Gene Enrichment Analysis  Click here for additional data file
Genes (260): CEP170B, LRRC20, KLHL29, GPC6, STEAP4, COL6A3, TRPC1, PHGDH, NTN1, ABCC3, ADD1, FERMT1, RAB34, MEIOB, DST, PCK2, CEBPA, DUSP10, FOXO3, ITPK1, USP20, L3MBTL3, RABL6, CXCL14, NPEPL1, MAP2K6, UBE2QL1, ASB1, SH3BGR, GCLC, PSIP1, PRR5L, METTL8, ESRRG, HLCS, SLC22A16, PPCDC, SOD2, DHRS4, HABP4, SPHK1, SPEF2, NUAK1, PITRM1, ATP8B2, PRTFDC1, FAM174B, ADCY5, MMP2, HSDL2, NCOR2, CRLF3, ACSF3, SHROOM3, HRH1, SLC66A3, IMPDH1, GATA6, ABCA3, DUSP6, CCDC9, IRS1, KLF11, NUMBL, SCARA5, PLEKHS1, CLSTN1, SGCD, ACOX3, SDK1, TBC1D1, DEAF1, CFH, KIT, PXDN, LAMC3, TSC22D1, SLIT1, GATD3, RNF157, CPEB4, FGF1, RPS6KB1, VSTM4, CTSH, CPT1A, RECQL5, NSMCE4A, SOCS4, AZGP1, HTT, ENOX1, SLC25A39, TBC1D30, TRPM2, ACSM5, SEMA5A, MYO7A, IER3, CYGB, MYC, ZNF507, ECE1, ANKRA2, RNPEPL1, PITPNC1, PIM2, ZBTB7A, JAKMIP2, HECTD4, SNX10, GTF3C1, ALPK2, TRIM66, TMEM128, NPC1, CYRIA, ULK2, RAB22A, FBN1, FNBP1L, KIAA0930, TNS3, RGS12, ABCA8, SPINK2, MED10, PCK1, MGMT, GFOD1, PMEPA1, PTPRK, UBE2G2, NRP1, DDAH1, GADD45G, ETNPPL, KLC2, AKT3, PACS1, CCDC136, DVL2, PDE9A, TMEM176B, SELENOO, JAG1, LPCAT1, PRDX1, KDR, ABTB2, ABLIM1, NRIP3, PIM3, SESN3, RPL13, SLC12A7, MPP1, LYPLAL1, NUDT13, DAB1, NIPAL3, AFDN, ARID5B, CLDN10, F2R, PEPD, METRNL, TNFAIP3, FOS, APBA3, STK24, LSS, TBCD, TECPR2, BPHL, GNA12, ATP9B, MOGAT2, ARHGAP27, MOCOS, PANX2, KPNA3, RBP5, FBP1, RPL38, WDFY3, CLDN4, KCNK5, INTS1, SCUBE2, CITED1, NEBL, N4BP2, MAML3, RBM47, PPP2R1A, NFE2L1, INPP5K, VEGFA, ARHGAP35, GRB10, GCLM, DOCK5, EPB41L3, PRKCA, FCN2, UBXN2A, LRRK1, PIP4K2A, SLC38A10, RAPGEF1, GAS6, SEMA3F, SBF1, ADAMTS13, RGS2, MX2, ACTN4, PFKP, EIPR1, PRSS23, PTGFR, DCAKD, RPS23, FNDC1, THBS2, PDGFD, GAB2, TBC1D16, SPTAN1, ARHGAP20, PTGIS, HES6, RHOQ, IRF1, TIMP2, TOMM20, ODAD4, HERC6, DOP1B, TBCEL, CTCFL, COL6A1, PTPN21, TMEM41B, AGRN, MMP15, SLC41A1, ENAH, RFLNB, COL6A2, PENK, MAPK12, GTF2IRD1, EHD2, MBOAT1, ACVR1B, GALNTL5, ACOT7, PDE4DIP

Column: Table_4.xlsx-Lasagna-Gene
Caption: p-value calculated by the TRANSFAC TFBSs model. Data for all predictions are presented in **Supplementary Table S4**  TF binding predictions  Click here for additional data file
Genes (6): HLCS, PPARA, TBC1D16, PNPLA2, MTOR, COL6A1

Column: Table_4.xlsx-Lasagna-Gene_name
Caption: p-value calculated by the TRANSFAC TFBSs model. Data for all predictions are presented in **Supplementary Table S4**  TF binding predictions  Click here for additional data file
Genes (20): TFAP2A, HIF1A, EPAS1, RARA, STAT1, IGF1R, TP53, SRF, MYC, CEBPA, SOX2, CREB1, CEBPB, TGIF1, THRB, NFATC2, SP1, HNF4A, TAL1, MITF

Column: Table_1.xlsx-2_RRBS-5_5-Gene_name
Caption: regions. 30% of these overlap with one or more gene [2207 out of 7303, **Supplementary Table S1(1)**]  mDNAcap, RRBS, and RNAseq  Click here for additional data file
Genes (451): STARD10, MCMDC2, TLR2, EN2, MAST1, RIC8B, SMC3, PDZRN3, PITPNA, WDR27, MKI67, LAMC1, SLC19A1, TNRC6C, SPRY4, MMD, MCF2L, CA8, GAS6, EVPL, DMKN, MN1, CHCHD3, GATA3, OTX2, ELF4, MAB21L1, NME2, EHD2, BAIAP2, NEURL3, DAB1, DACT2, PTTG1IP, OLIG3, BRD3, HS1BP3, TMPRSS5, TIPARP, CCL11, ITPK1, MXRA5, KBTBD2, ACTN4, TNS3, NELFE, FAM47E-STBD1, SOBP, GLIS1, TCF7L2, PIK3R5, ADAM8, FGF9, CDK2AP2, TRAM2, TMEM176B, MAP4K4, BCL6, JAG2, POLR3K, MROH5, SF3B2, VDAC1, ELMO3, SPTAN1, PSMG4, RASA4B, ABCG1, SLC16A3, SIX1, BAHCC1, CCDC57, KCNJ1, PPARGC1B, HAND2, C1QL4, CACNA1A, IGDCC3, RNASET2, EEF1A1, NCF4, NR2F2, UNC93A, CHLSN, NRG2, AFAP1L1, FASN, CXCR4, BCOR, TCF15, ZXDB, TBC1D16, TBC1D30, POFUT2, TBX2, THBS2, FPGS, LHX6, CHGB, RALGPS1, KIF19, SCN8A, GSE1, CBX2, GPR12, PODXL, REEP1, GLT6D1, P3H4, SLC35F3, IL4R, VAV2, OSR2, OTOA, CITED1, PIGL, OLIG1, GALR2, MACROD1, GPR50, ARHGEF10L, MARCHF10, ZNF644, SCFD2, RING1, INSIG1, CRELD2, PCDHGB4, PRRC2B, PRKAR1B, LRRC10B, PTPRN2, FASTKD4, CDKN2AIP, ZDHHC14, SEPTIN9, RIMS1, HSPE1, GADD45G, TRIM65, COX4I1, ZNF606, SLC39A11, ITGAE, TENM2, ADRA2C, RALGPS2, DGKE, FAM43B, AXIN1, ADORA3, PEPD, EFNA1, BAIAP2L2, SBNO2, QRICH2, WASF2, SLC27A6, MCOLN1, COL4A1, TBX20, FOXK1, ATL2, HS2ST1, HELZ2, PRKCZ, PPP1R15B, CLIC5, TCL1B, TM2D2, ZC3H3, SIX2, PDE9A, PIKFYVE, TM6SF1, GNAS, MYPOP, ARNT2, GTF2IRD1, RASL10A, TWIST2, EBF3, EPHA8, CDK8, MYH9, ARHGAP27, SIM2, SRL, UNG, NSG2, GLP1R, CCDC8, UBE2Q1, BCL9, MTM1, AGXT, TFB2M, CACNA1C, STOX2, SLX9, RPL13, ERI3, RAB37, FOXO3, PGLYRP1, RAB34, RNF113A, ADCY5, ODF2L, NDUFS3, PBX3, ID2, LRG1, ZNF132, GTSE1, VEGFA, STK32A, FBXO31, STK25, NTRK3, SEMA4A, CEP192, LMO1, INPP5A, SOCS4, ADAP2, PRR5, TJAP1, ZAN, TSPAN4, CYTH1, PEMT, IRF1, KDM4A, SLC32A1, ZNF14, SYNJ1, SRP14, EGR3, HEYL, MSH2, MSI2, TM9SF2, ANKMY1, DAB2IP, RGS1, AK8, DDN, KIAA0513, TLX2, LMO4, TUBA4A, JAKMIP3, NRXN2, KIF25, SLC1A3, ZNF614, RASD1, ZDHHC9, ADAMTS2, ATPAF2, RREB1, SLC6A3, EIF1, KCNJ8, UACA, HDLBP, PARP11, SLC14A1, GRIK3, ESRRA, EPB41L3, HOXD4, MAPK8IP3, EML3, NIPBL, NFIX, BANP, CCND1, GRM4, RPS21, LSS, NOL10, FAM204A, PDCD2L, PDE6A, GP1BB, NOS3, ETV2, LRP8, NUP214, LRRN4, CCN1, MSX1, OSTF1, STMND1, PGD, KCNK5, SPG7, SLC6A19, ZBTB16, NKX2-3, PYGO2, TNFRSF18, WT1, PAQR8, S1PR2, PRSS22, DUSP4, GPR55, ACTL8, ADARB1, PPP2R5C, SYT9, WARS2, LRRC8C, COL12A1, TTYH1, SDK1, SCARF2, FADS1, SHROOM2, SMARCB1, EIF2B2, HS3ST3A1, POLN, GDF7, ANKRD33, SLC27A3, PPP1R9A, OTUD7A, CNGA4, NFE2L1, AZGP1, E2F6, ARAP3, SPHK1, SCMH1, STX16, PRKCG, SYT13, GMPPA, GRIN2C, GNA12, FAM193A, TRAM1, NPHP4, WDR12, PYY, SAXO5, LRRC27, PPRC1, CDC42BPG, TNFRSF8, CD248, UBE2QL1, COL6A1, LTO1, HMX3, GLRX3, CALU, SLC22A16, COL6A2, XPO7, PHACTR1, ZNF180, LCN8, RNF32, AIFM1, TBX3, A1BG, LTB4R2, SNX29, PMEPA1, DPP6, SLC47A1, ZBTB33, STAM2, PKD1, NDUFV3, ARHGAP21, GGA3, BBOF1, EXOC2, USP12, SLC45A4, TNIP2, GMDS, IRS1, AFDN, HOXB5, PPP1R26, PRDM16, PTOV1, HTR1B, KBTBD6, ADD1, SH3BP2, ZIC3, PNLDC1, SLC22A23, CCDC42, WFIKKN2, NDUFA1, DTD2, TDP1, OPRK1, MTOR, TFR2, PCDH1, TRIM66, PIM3, DDAH1, PIM2, FOXJ1, ABLIM2, SFXN5, TBX4, TBX5, GRIK5, ATP6V1C2, SYT2, POLR3H, ZNF672, SLC1A6, FBXW8, ZNF185, LRP1, PGAP3, NAGS, SLC38A10, ADPRHL1, RADIL, PNPLA2, APRT, CD99L2, APBA3, NSMCE4A, SALL1, MEIOC, GPR20, NUDCD3, NBEA, IBTK, ADRA1B, PAK4, TRMT112, RCC2, KNDC1, INPP5D, EDN3

Column: Table_1.xlsx-3_RRBS-3_3-Gene_name
Caption: regions. 30% of these overlap with one or more gene [2207 out of 7303, **Supplementary Table S1(1)**]  mDNAcap, RRBS, and RNAseq  Click here for additional data file
Genes (1345): SPRED3, UCK1, MAP7D2, ELF4, CHST12, EFNA1, AFF2, PDZD4, ARHGEF37, TMEM53, DPP6, UBE2Q1, TRIL, HSF4, GADD45G, TACC3, PEX1, CCDC30, METTL6, HEYL, ARID4A, EHD2, RETREG3, RPL26, TMEM8B, OTX1, PGD, LPCAT1, USF2, ADAMTS2, OSR1, CBLN3, F9, DAB1, DNAAF11, RHOD, PRXL2B, CHID1, WWC2, ITPK1, EGLN1, LY6H, PRPF6, GTF3C5, CXCL12, L1CAM, HOXD4, TRIM14, ANHX, UNCX, ANKRD11, ACE, BCL11B, MRPL2, DMBX1, MYC, STARD7, SLC24A4, RUSC1, GNG13, AIRE, CD99L2, LTBP3, PTDSS1, PLXNC1, SLC5A10, LENG8, NCK1, RAB34, CISD1, CYLD, BCL6B, VPS29, SH3BP2, HYAL2, MUC6, INSIG1, TBX4, MRFAP1, SLC25A20, CDH2, ARHGEF6, YIPF1, PCK1, MAST1, ARIH2, PAX6, CCDC8, ZFYVE28, SYT12, KLF8, ITGAE, PHACTR3, MLN, SPHK1, POU3F4, PFN4, TGFB2, ARID3B, C19orf18, RTP5, MCF2, PDZD2, ZNF786, ZBTB33, C2CD2, MAST2, OPRK1, BAIAP2, EBF4, FIGLA, KIF1A, SLC9A7, WNT2, EXD3, GUCA2B, LBX1, CCDC57, PCBP3, SMYD2, PLS3, LAMC1, ARHGEF10L, TNFRSF4, OPA1, NELFA, DCDC2, PGLYRP1, AP5Z1, DKC1, COA5, TNFRSF19, KCNIP1, MN1, SMAD6, PEX14, SAG, COL6A2, DUOXA2, MAPK8IP1, SUPT20H, COG6, CRY1, KDR, MAP2K4, RBBP8NL, COX7C, TMEM255A, MCF2L2, VPS53, GATA3, WDR33, SLC22A11, MASTL, GNAS, DUSP14, ALG14, MSI2, TRPV2, MINPP1, SYNJ1, RAPGEF1, ZNF516, KDM4A, TLL2, KIF19, SOD2, RAE1, MYBPC2, ST3GAL1, CCNY, DLL1, DHX16, HCFC1, PPP1R3G, CEP43, CREB3L2, NQO2, LMF2, COL18A1, DGKE, DAB2IP, TPT1, SLC39A11, A1BG, RRAGC, IL4R, CDK13, PRKX, KANK3, KCNK5, ST6GALNAC2, HOXA11, PHACTR1, SOWAHA, HOXD9, MED27, TDRD5, LFNG, TAF6L, HELZ2, ECEL1, AP4E1, MTMR7, HIP1, OSBP2, PDE9A, TBC1D22A, PHRF1, DUSP4, GBF1, NMT1, NEURL1, WIPI2, MTCH1, KDM2B, RGS12, ASAP2, TPBG, LDB3, ADPRHL1, SDHA, FOXO1, TMCC3, CCDC87, LRRC27, NPY5R, PKD1, FOXK1, CACNA1E, LSS, NYX, PCNP, RIOK1, KCTD17, C1orf159, SLC2A6, SP6, RREB1, ZNF280B, NME3, WARS1, MLLT3, MON2, RPL10A, CEP170B, MDFI, TMEM134, SCARF2, MYH11, TNS3, TSTD1, AGXT, OSBPL5, BTBD19, VMO1, CRYBA4, APCDD1, ZBTB17, SUSD6, SNX10, SETD1B, EFCAB11, KLHL3, MDGA1, HS3ST3B1, SUZ12, TBX3, ITGA3, IGDCC4, PTGER4, PPP2R2B, PAX1, COL9A2, NOL3, MXD4, SLC8A2, CDH4, CD83, RUNX1, AGAP3, HHIPL2, LAMB1, LYPD5, TSHZ2, NRXN2, RARA, GRTP1, FOXI2, SLC25A34, TMEM255B, NXN, SUFU, TFR2, COL6A1, EFNB3, SLC12A7, CHRDL1, KIF5A, TSEN34, KIAA0513, ZC3H3, SBNO2, CCDC166, PAK4, TAS2R41, FAM180A, MTOR, PRSS22, SMPD1, EHMT2, MYCN, DHRS4, MAB21L1, CCN1, SMIM24, SCAF4, RBMX, COL4A1, ART1, DLK1, KIF25, SLC5A9, SETD3, UQCC2, PARP11, SNED1, PPP2R5C, CCDC160, ANKMY1, RNF149, AZGP1, KRT2, PRKCE, PHF21B, KDM5C, H2AZ1, ACTMAP, GLIS2, GPAT4, ZSWIM9, STOX1, POMT1, APC2, ADAP2, TMEM187, SLC6A3, ERO1A, ASB13, DACT2, PROP1, IGLON5, ALOX15B, ZAN, STX16, TXNDC12, ATP6V1C2, ANKRD33, MARCHF10, ELAC2, SLC6A18, MTHFSD, UTP6, ROPN1, BTRC, CTNNA1, NSMCE4A, TRMT112, USP42, MESP2, MLST8, KSR1, PROB1, COX4I1, SCUBE1, ACOX3, AXIN1, PIGA, TPRG1L, SOCS5, MED4, SCIMP, GLRX3, BCOR, HMGB2, TM2D2, MAP3K14, APBA3, POLR3H, FBXO21, QKI, FGF19, LRP8, IFT140, UNC50, RHOG, DLGAP2, EAF1, DCAF10, NEK7, VPS13A, GRB10, NAV1, TOMM20, IGFBP7, TNK1, GLP2R, TBC1D30, FOXQ1, MXRA8, CRY2, OGFOD3, NCLN, TMEM176B, TMEM87A, NAP1L2, PIP4P1, MED25, THEM5, OVCH2, TMEM230, ARHGAP20, ITIH2, CALCOCO2, SF3B3, MACF1, UPRT, ZCCHC14, TXNDC15, MACROH2A1, TSSK6, MMEL1, PSMG3, GNA11, MCM2, SIRT6, KBTBD7, MAMSTR, MYBPC3, ELMO3, FAM20A, UIMC1, SLC36A1, LIMS1, ADRA1D, KIAA1549L, PPP1R3F, HSPB1, PLA2G6, EFNB2, RIMBP2, OFD1, USP11, BMP6, CNIH3, NBEA, TEAD3, ATPAF2, SEMA4A, ZNF438, CITED1, PRKG2, KCNG3, DST, ADRA1B, PPP1R15B, SAP30BP, ANTXR2, SPTAN1, ANO2, SLC9D1, PLCH2, STARD10, CIAO3, EIPR1, KCNJ1, JPH3, ZFAND1, SYT8, HS3ST3A1, ADAMTS13, TAL1, ANKRD39, IL4I1, THTPA, SLC67A1, CSNK1E, NPHS1, ALDH3A1, UMODL1, RNPEPL1, CALM1, LCN12, TLX2, ZNF215, MAEA, SFXN5, CIMAP1B, HAS1, SMG9, NTHL1, DLAT, FHDC1, GDI2, FAM217B, ARMC12, SBSPON, SCN8A, JAKMIP3, ITPR3, RASGRF1, ZBTB35, XPNPEP2, ARRDC2, SFRP1, GLI2, ZIC5, RNF128, SIM2, SHH, SCFD2, IQCE, RPS6KA2, CMPK2, WIPF2, NAF1, SHROOM2, OSTF1, RNASEH2B, SLC30A1, KIRREL3, AP2A2, KCTD2, GRIFIN, PAX5, MBOAT2, DCST2, SMTNL2, IL17B, MLLT1, LRRC32, POLA2, HDAC4, TRMT2B, CWC15, PFKP, GPER1, KDM2A, CD33, ZNF618, HOXC4, PGM2L1, SLC16A5, RILP, PSPC1, G0S2, CRAMP1, TADA2A, EMX2, LPCAT4, PARVB, SEC14L1, ONECUT3, HEXA, ZNF777, TMEM223, MEST, RUNDC3A, HRH2, PIM3, HTR4, SRL, TTYH1, IDH3B, PIKFYVE, WNT7B, HSPD1, VWA1, MBTPS1, GPC4, IRF3, WASF1, TBX2, STOML3, SLC38A3, HIP1R, LRRC8C, EHBP1L1, COLGALT1, ZNF282, SFRP2, GCK, HMGA1, RDH14, NRG2, GFI1, PYGO1, ISG20, EMILIN1, TCF15, SHANK1, MGAT3, TNFRSF1B, ZFP64, C22orf39, CHCHD3, UBL4A, LHX1, LSM14B, ABTB3, TRMU, FBXO17, IBTK, ZDHHC9, GABRD, TBL1Y, BEST2, STK25, SATB2, GMDS, CTIF, HNF1B, RASD1, FLT1, CLMN, SSH3, SYBU, CNTFR, COG8, PAQR3, KTI12, NOSIP, PRICKLE3, CPAMD8, TEFM, ZNF134, FGF18, CEP192, CHKA, STOX2, GLP1R, AMMECR1, TTC32, EPM2A, EIF1, COL5A3, LAPTM4B, PIGL, ZBED3, TMEM130, POU3F1, SPIN1, UXT, PARVG, NDUFS6, GPR39, PAX2, SLC38A10, PPFIA1, SALL3, NPEPL1, SLC27A6, NDUFV3, SOX3, NPLOC4, ALOX12B, GNA12, DGKD, NUAK1, PBX3, CNNM3, SLC29A3, SNU13, ADCY5, FAM204A, SLC4A9, SRRM2, INTS10, FBXO41, PODXL, CLDN3, RBM33, EGR3, FAM219B, PRRX2, SMAD2, METRNL, LIAT1, TBC1D16, STAM2, PPP1R26, MCMDC2, TAGAP, PNPLA2, CDC14A, EPS8L2, PRKCG, TM9SF2, ITGB2, NSD2, EEF1A1, BOK, LRG1, IDNK, VEGFA, MEN1, TIPARP, PPRC1, MPPED1, HDAC9, LMTK1, CFAP74, VGLL4, SLC19A1, CNGA4, SOBP, RNF113A, HES1, NR2F1, NUDT1, KCNJ4, PTAR1, CYSLTR2, ARHGAP36, TMC5, PCDH12, CDYL2, TSPO2, SLC16A3, REXO4, DHX15, NCS1, MAML1, ACAN, BANP, TBX20, SMPDL3B, DRC11L, GPR20, DAW1, GPR50, HDAC6, NDUFA10, YAE1, TTF1, IRX4, MSRB1, RPL38, SF3B2, SLC25A22, CHRM1, GALR2, PPM1F, C1orf174, PPP1R42, BLOC1S4, ETS1, EXOC2, ACKR3, TUB, KIF2C, NR5A2, PITRM1, KCNQ4, FADS2, USP12, HMX1, ODF2L, HS3ST2, DLG1, SEPTIN9, RUNX1T1, BARHL2, CTCFL, PFKL, MAN1C1, TAPT1, CTU1, CYTL1, RALGPS1, LUC7L, SLC25A37, BIN3, KAZALD1, SYT13, VPS36, JAZF1, ERGIC1, CAMK2G, KLHL30, DGAT1, DENND5A, PLOD3, PTGES3, GRK1, CDKL5, SAT1, CACNB1, FOXE3, IL17D, NUP188, ATP5MJ, EFEMP2, POU3F3, GAL3ST2, SMC3, PRDM10, COL5A1, PFKFB3, VAPA, WWC3, CDKN2AIP, CIMIP2C, EBF3, NPHP4, IL9R, CCDC183, PRKCSH, CH25H, UNKL, KIAA2013, UBE2D2, SARDH, PDE6A, ASB18, EPS8L1, ATL2, TMEM140, MGAT5B, CST3, H1-10, LDLR, PTPRN2, IRGQ, C8orf82, RAB17, ALCAM, GLT6D1, SIX1, COL6A3, CHN2, HMX3, DIP2C, MRPL15, PRDM16, IL21R, FOXO3, CDC42BPA, CACNA1A, KREMEN1, KCNAB2, TNNC2, FADS1, NHS, RIMS1, SRPK3, MYL10, CEP131, KCNE3, STAT5A, ADGRA1, CIPC, MKX, IL13RA1, PRKCZ, IL1RAPL2, DDB1, TSPAN5, UNG, WDR12, HAND2, OTX2, BICRA, EMC10, LONRF3, MAP4K2, MTERF4, BLCAP, METAP1D, NKAP, NAGS, FGF9, PSMG4, EFCAB6, LHX5, SH3GL3, DAZAP2, DMRTB1, NUDCD3, USP43, F2RL1, RPS21, RPS20, NKRF, DDN, MTHFD2, THBS2, MPST, NCF4, ZNF672, FAM193A, SLC1A6, ATXN7L1, FGF5, ROR2, CCDC22, ZNF366, FAM3A, PIK3R5, MRPL36, VAV2, SPRY2, FASN, MPHOSPH8, PYGO2, RNF32, PGAP3, A4GALT, THBD, CD34, DUSP9, SACK1G, PPARGC1B, OTP, MIGA2, SPIRE2, SIM1, CHAF1B, LRRC1, TUBGCP3, PYCR1, SYT2, CCDC120, NCF1, ADSL, AKAP12, NFE2L1, CLEC3A, PSMA7, IZUMO1, ME2, CYTH1, PPP1R15A, GATA5, PSAPL1, PNMA8A, KATNAL1, TSPAN9, PTTG1IP, USP36, UBE2G2, CHCHD2, PRPSAP1, NOL10, FOXP4, IFT25, TNFRSF21, TADA2B, FBXO31, FEM1A, TMEM184A, MMD, MGRN1, CSNK1D, MKI67, GPR146, PTPRE, CCN5, PFDN5, TRAF2, KCNK12, PDGFRB, GPR179, TRIM66, NKAPL, APBB2, PPP6R1, MYH9, CHST7, CFAP299, IRX3, COL13A1, KIF20A, NELFCD, CHST11, TSC22D3, ID2, SLC22A23, NUP153, GP1BB, FOXL2, HBZ, ITGAL, UBASH3A, TDRD9, ADARB2, CD248, ESRRA, ARMCX3, WSB2, SOX11, SLC25A25, ARVCF, WASF2, SUPT4H1, MICAL1, DCUN1D2, MIB2, ETV2, SLC13A5, TRAM1, TMEM9, AUP1, KBTBD6, SMCR8, CARS1, BAHCC1, SEC61G, LDHA, NDUFA1, CYB5R3, MACROD1, DLGAP1, MGMT, ECHDC3, SLC45A4, TNFRSF8, SULT4A1, WDR45B, TRIM7, FGFR2, CFAP410, GRHL1, PHF13, ADD1, E2F6, ATP6V1B1, SCARA5, DOCK9, TFAP2A, CIBAR1, RPL13, MTFR1L, KATNIP, KCNT1, PTGIR, GDPD2, MRPS25, S1PR2, LINGO1, ECI2, ZC3H7A, C1QTNF1, MAPK8IP3, PARK7, LNX2, MAGED4B, TASOR2, RNF150, OLIG1, TBCD, ACHE, PCDHGB4, EIF2AK3, RNF6, PCGF3, ZSCAN10, TEAD2, CCL28, RIC8B, ARSL, PIANP, PPP1R16B, ACTN4, P3H2, FOXL1, PPP1R16A, ZNF319, NR2F2, TCERG1L, RYR1, COPS8, TOGARAM2, ALG13, KIF6, FBXW8, CTNNBIP1, ADAMTS14, RAP2A, DSTYK, HSF2BP, CHRNB1, LRCH1, SPACA3, PPP6R2, TBX21, UCP3, FSCN2, F13A1, MBOAT7, ABLIM2, TOLLIP, PTCH1, TNRC6C, WT1, LDOC1, CHRAC1, ZIC4, PMEPA1, RPS5, PARG, ACSM5, TCF7L2, TWIST2, HOXA2, SMYD3, LHX6, CCM2, MUS81, ARHGAP27, BCL3, AFAP1L1, SHE, DLL4, C4A, BMI1, GGA3, GPR173, SPINK9, GAS6, CSNK1A1, ERMAP, ERI3, EMC8, RCC2, RTL6, ZBTB48, NR3C1, ZBTB49, KCNA5, ARHGEF16, CERS4, GRM4, RBM38, PIP4K2A, MPP1, ELFN1, PRSS48, CDC42BPG, C8orf33, DRAM2, KCNMB1, AFDN, RS1, ALDH1A2, CHERP, VSIR, CXCR4, ENTR1, CHLSN, TTYH3, AMOTL1, GREM2, ICOSLG, KISS1R, TRAPPC9, KCNB1, SLC37A1, RGS6, MICALL2, TBX5, NMRAL1, CDK6, LTO1, TRAM2, EBNA1BP2, INPP5D, FOXH1, PRAM1, POLN, BCL9, USF3, CD24, TUBGCP4, EDF1, FAT1, OTUD7A, BAIAP2L1, LTB4R2, FOXJ1, SPNS2, LRATD2, THAP7, LSM14A, STARD4, SLX9, F10, CAPZB, MKS1, MROH5, SDK2, NAPA, FAM124A, TACC1, PLEKHG6, SOX9, EDN3, PRX, STPG4, ZIC3, HOMER2, B4GALNT1, CEACAM16, LHX9, NXF1, KCNA1, APCDD1L, APLN, ZNF14, ZNF674, PRELID3B, PDILT, CPT1A, FGF12, QPCTL, OSR2, ERCC3, TMEM38B, IGF1R, ASB2, ARX, NCK2, CYSTM1, SNX5, NR2E1, RPL13A, SP140, HOXB9, CELF4, FGF23, SMARCB1, TPCN2, PPARA, GEMIN8, NOS3, LGR6, TAF1A, ABCA13, LHPP, MSX1, ZNF12, RNF207, WDR13, THOC6, CAPN15, NFATC2, GSE1, LRRC10B, ADRA2C, SOCS4, PLK2, PEMT, COMP, ZDHHC20, PDGFA, GRB2, B3GAT2, NKX2-6, DYNLT2, NIPBL, MTM1, SMAD9, RTCA, DGKK, RAB37, PEG3, METTL25, ABHD15, COBL, GRIK3, LENG9, PCDH8, SNX29, CREB3L1, S100B, LRRC3B, ABHD3, ZNF606, PPP1R18, CDS1, KCNJ8, UPF3B, PUM2, GMPPA, SYT9, LMO1, ZAP70, NNAT, ZDHHC14, MYLK4, ZNF132, NEBL, IL18BP, FIBCD1, C1QTNF2, SLC22A16, GRIN2C, ANK1, MAMLD1, PODN, SIX2, AK8, POLR3K, VIPR2, COL4A2, SH3PXD2A, JAG2, MXRA5, RALGPS2, EML3, BRD3, CASK, ADCY2, SDK1, PODXL2, ABRAXAS2, BRAT1, GRPEL2, TSPAN4, FAM78A, PUDP, RELT, TSHZ3, GLIS1, MINK1, BPHL, AKT2, HOXA3, DIO3, CASZ1, NUMA1, ACTRT2, IRF1, NTSR2, SOWAHD

Column: Table_1.xlsx-4_mRNAseq-gene
Caption: regions. 30% of these overlap with one or more gene [2207 out of 7303, **Supplementary Table S1(1)**]  mDNAcap, RRBS, and RNAseq  Click here for additional data file
Genes (1089): LYPLAL1, APBA3, NEBL, DPT, OR13D1, SRM, FBN1, FNDC4, SOCS3, C6orf132, EFEMP1, TRANK1, RPL27, SPAST, DVL1, H1-5, HLA-A, ELOVL4, MST1R, PDZK1IP1, OLFML1, KCNQ4, KLHL33, IL1RAP, RPL19, ARMCX2, TUBA8, TBC1D30, NACA, TMEM229A, AKT3, PRPF3, CADM2, ZSWIM2, BICC1, NID1, CPEB4, THBS1, LRSAM1, VSTM4, TPST2, NBEA, LDHA, ARMCX6, POLR1H, FOS, COL6A5, ITGB3, GTF3C3, ZMAT1, PLAU, ADAMTS5, RGS12, RGS16, ZNF12, NCF2, APC, SMOC1, GALT, PDCD7, CPNE2, MTAP, ARRDC2, DACT1, CTSH, THRSP, GATA6, CUL7, MPP1, CNP, BCLAF1, MEIOB, ADRB2, ARHGAP27, MYC, PANX2, HNRNPDL, ATF3, CRYBG3, TRPC1, PPCDC, IER3, N4BP2, PLPP3, JUP, STOM, EIF4B, KLHL42, RASSF8, TREX2, PEBP4, TMEM100, TRIM4, PCOLCE, NFE2L3, H3-3A, GAS6, USP18, GJC1, ZBTB7A, TCP11, BIRC3, ARID5B, ABTB2, LPCAT1, HAGHL, SEPTIN11, PDHA1, TMEM107, GADD45G, LCN2, CXCL2, MGAT4A, SHROOM3, IL11RA, FUCA2, RAB3D, LAYN, H4C9, RMDN1, PLCB1, NPTX1, GDF11, PPP1R1B, ZNF770, AFDN, ZNF397, ZNF709, TEPSIN, MISP3, PLEKHA6, L3MBTL3, HTT, SGCD, MOSPD2, ZNF883, NEB, SCARA5, RSAD2, CUEDC1, COL1A2, SMPDL3A, TMEM176B, CTCFL, HLCS, ZNF208, FKBP5, RPL13, DCAKD, RELB, PENK, ABCA3, TPST1, CATSPERG, ARHGAP20, RPS6KB1, VCAM1, AS3MT, POLG, MGST3, DTX3L, PEAK1, ORAI1, S100A14, DEAF1, CAP1, STUM, ENAH, PARP14, MAGOHB, PTPN18, AMPH, MCL1, ASB1, CASTOR2, H2BC5, IFI44L, MARCKS, PITPNC1, GLUL, POSTN, SBF1, NGFR, GANC, MAP7D1, CTDSP2, HAUS6, EPB41L3, MICALL1, NRP1, LDHB, KCNH3, SLC19A2, PLSCR4, ABHD12, HSD11B1, TXNRD1, CLEC3B, STK24, NUDT7, BUD13, RCOR2, PLEKHA2, THBS2, SELENOW, HES6, ZFAND5, PRKAR2B, PARP9, NREP, G6PD, RNF10, VMP1, TAGAP, MORN3, NOXRED1, ZSCAN30, MAL2, ANP32A, OSBPL10, FGF1, LRRC20, EHD2, IGF2R, AGRN, CA3, RHOQ, CTSD, FNBP1L, PPT1, PACS1, CDC42EP4, AMOTL2, RAB34, MIF, KLF13, ATOSA, S100A11, C1QTNF6, SH3GL2, CPQ, AOC2, ORMDL1, SPRY2, TSC22D2, CDON, FBXO32, NPEPL1, TFPI, PTGS1, TRAF5, NDRG4, ECE1, SSPN, TMEM71, CARF, PELI2, CDC42EP3, RAPGEF1, AKAP11, CCL5, DYRK2, LAGE3, ADAM33, PTMA, UBE2G2, NUDT14, MGMT, DMAC1, RGS22, TMPRSS3, ARHGAP29, DUOXA1, DUOXA2, RBM3, IGF1R, CAMK1, HMSD, ZNF662, CLIC2, LRRC8D, DIO1, FKBP10, PEPD, ARPC1B, MRTFA, SLC25A39, CHST13, COL6A2, PFKP, LETM1, SLC41A1, LACC1, AKR1C4, G0S2, FBXL7, ERVW-1, KHDRBS1, GADD45B, ABCA4, SAA4, CKM, SH3BGR, USP20, GNG11, SGK2, ADM, MOGAT2, SERPINF1, TEX15, INPPL1, RBMX, MMP15, TIMP2, LEP, RNF157, CKB, PLXDC1, PITPNM2, RPL14, C7, SEMA3B, MMAB, BLTP3B, KCTD14, PIM2, C4A, RRAGD, SLC12A2, ZEB1, NTM, CXCL14, PPIF, ESD, NECTIN3, NSA2, BCL9L, GPR146, RPL34, NR1D2, HERC2, PDE9A, PCK2, MBNL3, AMDHD1, PCOLCE2, RPL36, SLC22A17, SELENOP, TNFSF10, RAMP2, WDR17, KIT, DNPH1, IRAK1, STAT5A, H2BC12, FNIP1, SEMA3E, PIM1, RPS6KL1, SCN9A, LTA4H, PFN2, SOD2, MT1A, CDKN1A, GSPT2, HERC6, STK40, TIMP4, IFI44, SSBP2, ENOX1, RGS2, RXRG, MAP4, ROGDI, SYNE1, EIF3E, OAS2, KCTD11, ARHGAP11A, CXCL16, TMEM86A, DUSP5, TNFAIP3, ROCK1, VSIG10, DDR2, GNG2, DAB1, ERAP2, RND1, SOCS2, GPC3, PXMP4, KLHL31, MANBA, ACTN4, CCDC9B, HABP4, CYB5R1, GNB5, LPAR1, GFOD1, PTGIS, PABPC4, INTS2, TP53INP2, NTN1, GUCY1A1, DNAJB1, TXNDC11, TMEM38A, LSS, ODAD4, LGALS13, HSPB6, CRLF3, TMEM245, IQSEC1, ACSF3, VTCN1, CYB5R3, GBA3, PHGDH, TBX15, SLC6A6, DOP1B, STK38, CPT1A, TMEM160, MAP2K6, KDR, STEAP4, ZBTB7B, BBLN, PRSS12, PTGFR, DUSP3, PMAIP1, DSTN, CMPK2, ITPR1, SNX19, GDI1, B4GALT5, TRIM25, ZCCHC2, HTATIP2, KITLG, NPC1, PDE1A, ACOX3, KLF11, INTS1, SYNE2, RIMKLB, VAMP5, ZNF277, PRDX1, PHLPP1, SLC44A1, MAST3, TECPR2, PATZ1, MID1IP1, CSNK1G2, GK, ABLIM1, ROBO1, ZNF664, FAU, AGTR1, RABL6, CLDN10, GSDMD, GABRR1, DLC1, PTX3, SYNM, MLF1, BEX3, RPA3, XAF1, F2R, PNPLA3, RHBDF1, ARHGAP31, RNF125, BGN, IRF9, LRRC75A, GCK, SRPX, IGFBP5, NFKBIZ, ATIC, H1-0, UBN1, SIDT2, SPECC1L, MOCS1, RPL17, MBD3, PKM, LIX1L, RFLNB, EHD4, TINAGL1, TRARG1, LOC400499, CHST3, ZSCAN9, DCUN1D3, LMCD1, MIER2, SAMD4A, YWHAG, LNPK, EIPR1, TRIM8, CYBRD1, LAMB2, ALPK2, SDC4, CLSTN1, FST, RPS27, AZGP1, IFI35, MYLIP, CFAP161, TIMP3, KLF10, HBB, HCAR2, MCM3, ATOX1, SLC66A3, PHLDA3, CYP2J2, TENT5A, RPL5, MOGAT1, ACSL3, NCOR2, ARMH4, HERC5, FMO3, MFSD12, ZC3H12C, CASP5, SELENOO, MOCOS, AGXT2, ZFYVE27, NUDT13, SNRPF, ATP8B2, ULK2, RPL15, MIDEAS, PLEKHA5, CIRBP, MYOC, RNF19B, RAB8B, PRSS23, TTC36, ABCC3, KIAA0930, PXDN, ACOT7, DOCK5, IDS, RPL10L, ACAP2, C21orf91, DHX58, PDE4DIP, RNASE4, HAPLN3, DDAH1, RFXAP, CTSC, HCAR1, CTNNA2, IRGQ, CEP170B, GEM, TIFA, BCO1, MAN2B1, CCDC92, CLSTN3, ADD1, PTPRK, ABCA9, ADH1C, FUS, IL33, CBLB, ACER3, SHTN1, ADCY10, GATM, RBP5, ABHD5, TRIM66, HMGB1, HDGFL3, GUCY1A2, MET, RPL22L1, ALG9, ZNF711, IRF1, NFKBIA, GTF2IRD1, SS18L2, JUN, ENTPD8, RER1, RBPMS2, CACUL1, GPLD1, TTC7B, COL14A1, IGBP1, HECTD2, H2AC20, IFIT3, MXRA8, PDK4, PPP1R15A, GULP1, SLC38A10, CHODL, DOCK4, DST, SIK2, MAN2C1, TMEM231, SNRNP70, TXNIP, PON1, CERS4, BPHL, MAPK12, SLC23A2, PLCXD3, SMAD7, DUOX2, FAM174B, SLC12A7, GJA1, TBC1D1, PTGFRN, ADRB1, HNRNPA1L2, TSHR, CYRIA, ADAMTS20, PXYLP1, MX2, RPL36A, BAD, FN1, NSMCE4A, PARP12, SCUBE2, LARP6, FGD6, IFT57, LITAF, ATRNL1, RPL38, TRAPPC3, CLEC2D, ZFTRAF1, FABP7, LVRN, CXXC5, IMPDH1, STAR, GOSR1, ARSG, TMEM128, RPL10A, MAML3, ZHX1, LOC102724023, NUAK1, FAM53B, ADD3, SESN3, TBCEL, VEGFA, CHL1, PDGFRL, WDFY3, KLHL13, RECQL5, RPS23, UBXN2A, DDR1, IL20RB, LOXL2, JUNB, PITRM1, SERPINB2, MAT2A, SLPI, METRNL, ZNF507, PIM3, PPP1R3C, CDH1, STMN1, ANGPTL1, GLIPR2, UBE2QL1, PTGER3, PNPO, S100A8, FGF18, MMP2, KAT2B, MAFF, RPL3, RPL9, NUMBL, CYGB, RPS6, HMGN2, KLHL29, HRH1, ANKRA2, CES3, GPR176, ARSJ, GPC6, TENT5B, EIF3L, KCTD7, ZCCHC8, SELENOM, GTF3C1, DIO2, ATOH8, RBMS2, EPB41L4A, TCEAL3, KPNA4, ANO4, SLC39A8, SOCS4, CAVIN3, RACGAP1, HSD3B2, SLC22A4, S100A1, CACNA2D3, FOLH1, HECW2, TSLP, MGLL, MED10, CBR3, PTGER4, JAG1, VWCE, LRRK1, FBXL16, C1orf54, CISH, RCSD1, TLR4, FCN2, LONRF1, ZNF436, ISLR, TDRD7, GASK1B, ABCD2, MBOAT7, ATP6V0E1, LHCGR, MGP, IFRD1, YIPF1, CCDC160, IFI27L2, FGFR4, NFE2L1, ANXA4, BCAS4, IGF2BP2, CCS, MRS2, SLC2A5, NID2, NPM1, HECTD4, RBM47, EBF2, KIF1C, AQP11, SELENBP1, SERPING1, MAPKAPK2, VEZT, APBB1, APOBEC3H, RBP4, SFR1, CCDC136, GAB2, PPARD, ELAPOR2, CCL2, ADIPOQ, IFIT1, SLIT1, SATB1, DUSP10, RPL23, PI4KA, GLTPD2, SELENOK, SEMA3C, SPEF2, MLXIPL, TOP6BL, SLC38A2, ASPA, CLDN4, MRPL45, PLCL2, ADIRF, GNA12, RPL18A, MBOAT1, COCH, CEP95, ACVR1B, CHRNE, RDH10, TRIM47, SUSD4, CITED1, LHFPL5, ARHGAP35, HK1, LRIG3, MALT1, ATP6V0A4, LGMN, TCP11L2, SGMS2, ANG, DCN, S100A16, ACSM3, NAPA, CDC40, PPM1F, SDR16C5, FOLR1, HACD2, CSTPP1, KLC2, BTG2, CCDC9, ITPK1, PPIP5K1, SULT1B1, COL6A1, MYO7A, AKAP3, WDR86, FNDC1, RPLP2, ARHGAP22, ACAA1, DUSP6, METTL27, RASGRF2, PPP1R3B, ICE2, PI15, PTGDR, PDCD4, PSME1, PCK1, LGI4, ACVR1C, TSC22D1, VPS37B, NR4A3, TOB1, FGL2, ADAMTS13, WNT5A, CCSER2, MELK, SLC29A1, RCAN1, BCKDHB, ATP9B, RHOU, ANGPTL4, STEAP3, NR4A2, TNS3, PDGFD, MTMR7, SYDE1, EGFL7, SNRPE, ZDHHC2, MX1, MFGE8, AMOT, PIP4K2A, RDH5, NIPAL3, TRA2B, PRUNE2, CEBPD, WWTR1, MPDU1, NFIL3, ACSM5, DAGLA, RIGI, CTSL, R3HCC1L, GREM1, GCLC, GRM7, PRKAA2, IL6R, C1R, GAS2L1, TFPI2, PARD6B, IVNS1ABP, INPP5K, ADGRL3, PANK3, FOXO3, CFH, KCNK5, STEAP1B, AQP7, PLEKHS1, SRSF7, SLC35A4, MBTD1, MNDA, TMEM41B, AMIGO1, LSAMP, PECR, CCDC3, RAPGEF4, CSRNP1, TTL, SNX10, H2BC15, SNRK, GCLM, LRRC66, CCNB2, INTS6L, FBXO4, NAP1L3, RND3, JAKMIP2, SPINK2, PPP1R16A, VMA22, KAZALD1, CCDC80, CCNL1, RWDD2B, ATP1B1, MT2A, ACAA2, FERMT1, GPC4, DAO, HTRA4, GALNT7, DNHD1, EPHB6, SDF2L1, DIPK2A, SANBR, NOSTRIN, GATD1, H4C12, PARP4, GRAMD2A, FXYD1, CAMKK2, SMG5, LACTB, ESRRG, F5, PCSK7, H2BC26, PRTFDC1, TTC12, ETNPPL, CEBPA, GRB10, EGR1, APOA5, GALNTL5, PAH, ADAMTS4, SDSL, TNS1, RGS3, RNPEPL1, HSDL2, PRR5L, PRKCA, DHRS4, COL6A3, SLC22A16, UHMK1, LAMC3, SRD5A1, DHDH, P2RX5, GRK3, METTL8, GABBR1, SEMA5A, TRPM2, SPTAN1, PMEPA1, TOMM20, MTFR1, SPHK1, ZNF496, STK39, STEAP1, ADCY5, AGPAT2, NRIP3, PRICKLE2, CYP27A1, AKAP7, ARL4A, RPL37, DVL2, FBP1, IER2, MFNG, PSIP1, TRIM13, SDK1, SLITRK6, BTF3, RIPK3, ROPN1L, RAB22A, PTPN21, SPARCL1, JMJD1C, RYR2, HIP1R, TTPA, IQCB1, TBC1D16, TFRC, PDE6C, PPP2R1A, TBCD, DNAJA4, MAP1B, PDIA4, KPNA3

Column: Table_3.xlsx-1_QPCR_candidate_genes-Gene; Table_3.xlsx-2_QPCR-Gene; Table_3.xlsx-3_RNAseq-Gene; Table_3.xlsx-4_mDNAcap-Gene
Caption: implicated in obesity development and immune responses (65/83). The selected genes are listed in **Supplementary Table S3(1)**  QPCR validation data  Click here for additional data file
Genes (81): MYC, NFKBIA, MRTFA, RPS29, SP1, SYNE1, CRP, INPPL1, SPP1, ADCY5, LSS, ICAM1, IL10, BACH1, IL33, TNF, ADIPOR1, IDS, IL6R, GRB10, SLC2A4, GNAS, HLCS, TNS3, RNF10, ANGPTL4, TBCD, PRKG1, FASN, DUSP10, CEBPA, LPIN1, CCL2, CCL5, GPAM, NPEPL1, PPARD, CXCL8, MTOR, JAG1, GPC4, SREBF1, LEP, SEPTIN9, ADIPOQ, PNPLA2, CXCR4, GPC3, PPARA, LCN2, LDLR, IL6, ADIPOR2, RHOQ, LITAF, IL18, COL6A1, TP53, PPARG, TBC1D16, SCD, PNPLA3, KLB, ISLR, TECPR2, MGMT, OSBPL10, ACACA, DICER1, IL1A, GRK3, ELOVL6, UCP2, CXCL14, DGAT2, PELI2, PEG10, UCP3, MOCOS, ABCA1, EBF2

Column: Table_3.xlsx-5_RRBS-Gene
Caption: implicated in obesity development and immune responses (65/83). The selected genes are listed in **Supplementary Table S3(1)**  QPCR validation data  Click here for additional data file
Genes (80): GRB10, RHOQ, LCN2, ANGPTL4, ACACA, ISLR, PNPLA3, SEPTIN9, LEP, UCP2, TP53, SREBF1, MRTFA, IL1A, ADIPOR1, LDLR, COL6A1, CXCR4, IL18, TNF, CEBPA, TBCD, ADCY5, MTOR, PPARG, DGAT2, PPARA, INPPL1, CXCL14, JAG1, CCL2, GPC4, CRP, OSBPL10, KLB, SCD, DUSP10, ADIPOR2, BACH1, PRKG1, DICER1, SP1, IL6, SYNE1, MYC, GNAS, GRK3, IDS, LITAF, PPARD, TECPR2, RNF10, FASN, NPEPL1, HLCS, TNS3, MOCOS, TBC1D16, ELOVL6, PELI2, IL6R, RPS29, EBF2, LSS, SPP1, NFKBIA, PNPLA2, LPIN1, CCL5, SLC2A4, ABCA1, UCP3, IL33, ADIPOQ, ICAM1, GPC3, IL10, PEG10, MGMT, CXCL8

Column: fgene-10-01268.nxml--Expression
Caption: negative correlation was obtained for 6 genes: RHOQ, HLCS, NPEPL1, MTOR, SYNE1, and COL6A1. **Table 2**  Differentially expressed genes that correlates significantly with differentially methylated CpGGeneRHOQHLCSTBC1D16NPEPL1KLBDUSP10PPARAMGMTPNPLA2MTORSYNE1IDSCOL6A1
Genes (13): COL6A1, SYNE1, IDS, TBC1D16, MGMT, PNPLA2, MTOR, HLCS, KLB, PPARA, NPEPL1, DUSP10, RHOQ
